Source: Rummagene, which extracts columns of genes from supplementary tables. Genes are given as human symbols even where the study used another organism, and not in the table's order.

Genes (19): ALOX12B, BNIP3, BNIP3L, DNMT1, DNMT3A, DNMT3B, GNMT, GPX1, GPX7, MPV17L2, MT3, MTHFD1, NOSTRIN, OXR1, OXSR1, PEMT, SOD1, TXN2, UCP2
Column: OMCL2021-2207125.nxml--Genes
Caption: metabolism and consequently associated with oxidative stress and/or methylation processes [37–39], as explained before (**Table 6**)  Differentially methylated positions in healthy lean (HL) and OverallObese prepubertal children that are related with genes involved in one-carbon metabolismPEMTMTRR; FASTKD3NOSTRINGPX1TXN2SOD1BNIP3MPV17L2GNMTDNMT3BALOX12BOXSR1UCP2MT3GPX7MTHFD1OXR1BNIP3LPRDX5; TRMT112DNMT3AMTHFR; CLCN6DNMT1

Paper: PMC8387800
